Paper: PMC7539222
Source: Rummagene, which extracts columns of genes from supplementary tables. Genes are given as human symbols even where the study used another organism, and not in the table's order.

Column: EMMM-12-e12118-s004.xlsx-Table_EV3-Unnamed_1
Caption: Fig 2C–F. Associations of mutated genes and clinical and molecular biomarkers are summarized in **Table EV3**  Table EV3  Click here for additional data file
Genes (12): ESR1 AKT1 MAP3K1 FOXA1 PIK3CA GATA3 CDH1 ERBB2 CBFB SF3B1 TP53 PTEN
